Paper: PMC6854648
Source: Rummagene, which extracts columns of genes from supplementary tables. Genes are given as human symbols even where the study used another organism, and not in the table's order.

Column: 12943_2019_1081_MOESM3_ESM.xlsx-Differentially_expressed-gene_symbol
Caption: and yielded ~ 60 million reads, which were mapped to the human reference genome (GRCh**3**)  Additional file 3: Table S2. 142 differentially expressed circRNAs in GC compared with those in normal tissues
Genes (126): ABCC1, ABHD17B, ABI2, ADGRG7, ASPHD1, ATOSA, ATP9A, ATPSCKMT, BBS9, BCAS3, BMAL2, BMP1, BRWD1, CACNA1C, CALM3, CARM1, CCDC146, CCDC88A, CCNB1, CCNI, CDK17, CEP89, CEPT1, CGNL1, CNOT2, COA1, COBLL1, COCH, COL24A1, COL3A1, CRLF3, CYSTM1, DAB2, DCAF5, DMBT1, DNASE2, DRAM1, DTL, DYNC2LI1, EML1, EVC, FARP2, FBXL13, FGD4, FGGY, FNDC3B, FOXN3, FRYL, FUT9, GLIS3, GNB4, GPBP1, HLA-DQA1, HMBOX1, ILRUN, IPO11, JMJD1C, KDM2A, KHDRBS1, KLHL22, KMT2C, L3MBTL4, LMTK2, LTBP4, MASTL, MED13, METTL25, MIA2, MRC2, MRTFA, MYBL2, N4BP2L2, NDC80, NEK4, NID2, NUP43, PALLD, PCNX1, PHC3, PICALM, PIK3R3, PPP1R21, PPP6R3, PTGR1, PTP4A2, PUM1, QRICH2, RAB7A, RBM5, RERE, RREB1, RUNX1, SFT2D2, SKA3, SLC41A2, SLC8A1, SMAP2, SNX1, SNX9, SPIDR, SRSF1, STAG1, STRBP, SULF2, TACC2, TKT, TRIM37, TRPS1, TTC39C, UBR4, USP14, UTRN, VCAN, VPS13A, VPS13B, WASL, WDR59, YEATS2, YPEL2, ZDHHC4, ZDHHC7, ZEB1, ZNF236, ZNF44, ZNF573, ZNF827
